Paper: PMC9182267
Gene lists read by software from the paper's tables and supplementary files (Rummagene). Names were converted to human gene symbols, whatever the organism studied; row order is not kept.

Column: pntd.0010433.s009.xlsx-Each_Group_All-Unnamed_0
Caption: Prism version 9.3.1 to produce transcript heatmaps. These data are provided as supplemental data (**S2 Data**)  Log2 fold-change- and p-values for MARV-exposed cynomolgus macaques immunized with Vesiculovax.(XLSX)  Click here for additional data file
Genes (767): IL17A, PRKCD, CD38, C3, DOCK9, TGFBR1, IL22RA2, HSD11B1, SYT17, HDAC4, GNGT1, IRGM, TRAF3, MAP3K9, LILRA3, TRAF6, HPRT1, C6, GPI, PSMB10, TLR2, TGFB3, CLEC5A, DDIT3, NCAM1, MAFG, SELPLG, MBL2, GZMM, CCL15, DEFB1, SMAD3, CASP3, IL10RA, CX3CL1, ADA, IL12RB2, KLRC3, THY1, IRAK2, ATG10, HLA-DQB1, MMP3, PSMB5, FLT1, RHOA, HLA-A, CD34, CD14, TARP, EGR2, TGFBI, GP1BB, CCR2, LAIR2, MS4A1, CYBB, CCL11, RAPGEF2, LY96, CD96, B2M, ITGAM, C7, POLR1G, RUNX1, LILRA6, ISG20, LTF, ATG12, CXCL3, FADD, CXCR6, LTB4R, CFP, IL1R1, F13A1, IFIT2, MSR1, FOXJ1, CEACAM8, NFKB1, CD40, C1S, IFNA1, PTGER3, ITGA2B, CCL13, MAPK3, CSF2RB, SLAMF7, S100A9, SH2D1A, LGALS3, VSIR, SMAD7, OAS2, CEACAM6, PSMB8, MALT1, CCL26, ITGAX, TLR7, PLA2G6, TRADD, IL26, BTLA, IL4R, PTGS1, OXER1, EOMES, CD7, VTN, MEF2D, IKZF2, CYSLTR2, C4B, TBXA2R, IL9, OAS1, LIF, JAK3, SOCS3, HLA-DPB1, ICOS, TRAF5, CD8A, LAG3, MYC, HMGN1, GNLY, RIGI, PTGS2, PLA2G2A, CYSLTR1, ITGAE, CCL19, CCL17, IL12B, XBP1, IL16, ICAM2, MIF, PDCD2, PLAU, SYK, ICOSLG, TBX21, NR3C1, ALOX15, PTK2, PML, IKZF3, BORCS8, IFNA2, FCER1A, BATF3, CD82, AREG, PTPN2, HLA-DPA1, IL23R, IL11, FOXP3, PPIA, CD40LG, CFH, KLRB1, GNB1, IL12A, PDCD1, IL17F, OAZ1, ALOX5, IL19, OASL, TNFSF13B, LILRA5, TNFSF14, IDO2, IL13RA1, G6PD, CXCL8, CD1B, FASLG, HAVCR2, TNF, TLR6, MS4A2, GZMK, CD58, KIR2DL4, KCNJ2, ZEB1, CMA1, PRKCB, IL17RA, TNFSF13, FCGRT, MX1, ITGA5, MARCO, CHUK, EWSR1, C2, C1QA, IRF3, IL21R, CD46, IL5, C8G, BTK, IFIT1, CD9, STAT5B, SKI, MAPK8, GBP1, CLEC4A, MAX, KLRD1, RIPK1, NFKBIA, ATM, FEZ1, MBP, MAPK1, CD3E, CD207, IL27, LTB4R2, CTSG, OAS3, FCER1G, CLU, RIPK2, ABL1, GRB2, CTNNB1, TNFRSF13B, IFITM1, C5, EDNRB, IL21, GNAS, THBS1, GUSB, IL5RA, CD74, TAL1, NFKB2, NOX1, HLA-DRB1, LEF1, IL13, CD244, CXCL11, CLEC6A, JAK1, TBK1, LIMK1, TNFAIP6, LTK, C1R, NOD2, CAMP, FCGR3A, CDH5, HLA-DMA, PTGFR, IL7, CD86, IL20, ATG5, MEF2A, CIITA, CEBPB, CCL18, CCR1, IFNGR2, BCL3, IGF2R, CSF3, RELB, IRAK4, MMP9, S1PR1, PTPN22, IKZF1, PSMD7, RNASEL, NEFL, CEACAM3, ZBTB16, MAP3K7, ITGA6, LILRB4, CCL16, CD1D, LILRA2, ITLN1, SHC1, CD163, ZNF205, HRAS, IFI16, KIR3DL2, TP53, IFIH1, IRF1, GTF3C1, CD6, HLA-DOB, HFE, BCL2L1, NUP107, TUBB, ILF3, MKNK1, IL3, CD28, CFB, KIR3DS1, LAMP3, CD59, HDAC3, TLR5, CD36, NFATC2, CMKLR1, CD1C, ATF2, TNFAIP3, JAK2, PTAFR, MPPED1, PPARG, ARG1, MAPK11, MME, SELE, BCAP31, MCL1, IL4, IL15, CCL24, ABCB1, HSPB2, NT5E, CTSS, CXCL1, ITGB1, CR2, MUC1, EIF2AK2, CUL9, PIK3C2G, MAPKAPK2, GZMB, IFIT3, CCL2, NOS2, ETS1, STAT6, HLA-C, CCR8, C8B, TSLP, MYD88, IL1RAP, TLR4, CD24, TAGAP, APP, BCL10, FPR2, TNFRSF4, IL33, CD274, TNFRSF1B, IL2RG, CISH, KEAP1, BAD, LILRB3, CREB1, PTGER2, IRF8, CD81, JUN, TPSAB1, TAP1, TRIM39, ICAM5, ABCF1, BID, IKBKB, ATG16L1, GZMA, PTGDR2, RELA, FXYD2, NLRP3, CRADD, CHIT1, KIR3DL3, LCK, AHR, KNG1, CCL7, TICAM1, ANP32B, FKBP5, ITGB2, TRAF2, UBB, ROCK2, TLR1, POU2F2, IL18R1, CCL1, FCGR1A, SIGIRR, IL18RAP, FN1, CD3G, CCR5, C9, C5AR1, ARHGDIB, IRF5, BCL6, CASP2, CD47, NFATC4, HLA-DMB, IL7R, AKT3, FLT3LG, SELL, GATA3, BST2, SLAMF6, AICDA, MASP1, DEFB103A, CR1, CD22, ARG2, DPP4, TIRAP, CXCL9, LILRB2, CDKN1A, STING1, SERPING1, ATG7, GPR183, TNFSF11, IL1B, TNFSF4, CSF1, TNFRSF18, PSMB9, MAP4K2, LITAF, LTA, IL2RA, IFI35, GFI1, POLR2A, CCL22, CTLA4, NFIL3, FAS, RAG2, PMCH, ALOX12, CXCL10, MAF, FCGR2A, C4A, SRC, SLC2A1, IFNAR1, IL1RN, IL36R, TREM2, CD55, CD83, LILRB5, AIRE, LILRA1, MAFF, CXCL12, IFNB1, CSF3R, RORC, MX2, EBI3, TGFB2, TLR8, C3AR1, TAP2, TNFRSF11A, SIGLEC1, NOTCH1, FCAR, MAPKAPK5, EGR1, MAP2K4, CCR10, PTPN6, BCL2L11, IRGC, TNFRSF8, ITGAL, RAG1, HLA-DQA1, NCF4, IL6R, PTPRC, CD68, NCR1, IL2, REPS1, PRG2, CEACAM1, MAP3K1, CCL5, BCL2, SMPD3, GZMH, ELK1, STAT4, CD99, LCP2, ERCC3, S100A8, HLA-DRA, ITLN2, CD5, SIRPA, PECAM1, CFD, TNFRSF13C, TIGIT, CCR6, RRAD, ICAM3, IFNL1, HMGB1, MAP2K6, UBE2L3, IL10, NFKBIZ, MAPK14, TAPBP, HSPB1, DEFA1, SDHA, CD160, RTRAF, PPP1R12B, C1QBP, HMGB2, MRC1, IRF7, IFNA4, NFATC1, PLA2G4A, NFE2L2, PTGIR, CCL3, TCF4, CARD9, MASP2, CCL4, CD70, CRP, LTB, C4BPA, CD1E, KLRF1, PRKCA, CD79B, BAX, HIF1A, TLR9, IFNL3, NOTCH2, HLA-B, PTGER1, TLR3, BIRC2, PDGFRB, CCL23, TCF7, KIR3DL1, GNAQ, CXCR3, CXCR2, MAP3K5, CSF2, IL12RB1, PAX5, C1QB, IFNAR2, BLK, CD209, MAVS, CASP8, ICAM1, CD19, ALAS1, IRAK3, IFI44, TNFRSF9, CCL8, FCGR2B, MR1, FUT5, TNFRSF14, TNFRSF17, IL6, TNFSF15, IL1R2, TFRC, DEFB4A, CD4, TNFSF12, PIGR, ITGA4, RPS6KA5, PDGFB, STAT3, CASP1, IFNL2, TNFSF10, SLAMF1, IL10RB, CASP10, PPBP, KLRG1, MEF2C, ICAM4, TGFB1, IDO1, MAFK, CD3D, CFI, IL18, IL1A, DUSP4, IRAK1, CCND3, IFNGR1, CCRL2, MAP4K4, KLRF2, CCL20, AGER, CXCL2, RAC1, DDX50, CXCL13, LILRB1, CCL21, TRAF1, CSF1R, SOCS1, HAMP, USP9Y, CX3CR1, MAP4K1, TGFBR2, APOE, PRF1, HSH2D, CTSC, CD2, ELP1, IL2RB, KLRG2, STAT5A, PLCB1, IL22, PLAAT4, PDCD1LG2, CD79A, STAT1, SMAD2, TRAF4, CD1A, CLEC4E, LILRA4, C8A, TBP, CD247, LAIR1, CD164, PSMC2, KLRC2, CXCR1, CXCR4, CXCL5, TOLLIP, B3GAT1, IFNG, PLAUR, CCR3, PRDM1, IKBKE, DAXX, CD27, IL33R, ZAP70, CXCL6, KLRK1, TYK2, TNFSF8, CCR7, SMAD5, KLRC1, CD8B, ENTPD1, SPP1, PLA2G2E, XCL1, CD48, CD80, CDC42, CD276, VCAM1, XCR1, STAT2, CCR4, NOD1, IL11RA, IRF4, RAF1, CD44, PSMB7, EIF2A, IL17B, MYL2, LTBR, BATF, FOS, CD53, PDGFA, CLEC7A, NFATC3, TWIST2, TNFSF18, FYN, CD69, PYCARD, CFL1, BLNK, MAP2K1, IL6ST, TYROBP, IKBKG, PTGER4, KIT, IL23A
